Gene lists read by software from the paper's tables and supplementary files (Rummagene). Names were converted to human gene symbols, whatever the organism studied; row order is not kept.

Genes (2184): TP53I3, CD207, GAGE1, VEGFA, RUFY2, OXR1, CNIH4, RACGAP1, SPI1, IFITM1, NMNAT2, HHIPL2, PLD3, GALNT14, CDC25B, GPX1, DMBT1, PCDH17, NES, PTPRE, ANXA6, NPTX1, DUOX1, CCL21, AK4, CDK1, ZWILCH, IFRD1, ARSL, PRPS2, SACS, ANXA3, SPP1, GALNT2, P3H2, RCBTB1, ARL14, LACTB2, EGFL7, PSCA, YEATS4, DKK2, FAT4, UBE2V2, CYP3A5, THY1, HLA-DRB1, IFI16, P2RY14, SS18L1, LAMP3, MCM10, CD74, KRT8, STK26, TPRKB, TMPRSS4, NDNF, HLA-DPA1, HACD1, CTNNAL1, IL6, PRAME, NRBF2, PTPN13, PAPSS2, SPINK1, BACE2, CISD1, BEX1, PTHLH, BCAM, FGB, FOXF2, PDZD2, FXYD6, GLB1L2, IGF2BP3, CCN2, ZDHHC13, KLF10, SLC47A1, RAB25, PIP5K1B, ALOX5, RASSF2, AQP4, NPR1, FGA, ELN, C14orf132, TTK, CALCA, PLEKHF2, PSMB9, HLA-DQB2, NUSAP1, ANKRD46, CRIP2, TBX3, APOLD1, MUC1, MYH10, ENO2, COL4A5, COL18A1, NDC1, ALDH18A1, TGFBR3, BRINP1, RPH3AL, B3GNT2, KRT16, CDC50B, MBIP, SLC38A6, DNM3, RND3, CD93, ATXN7, PDGFD, COTL1, TACC2, S100A7, LMCD1, ELF5, FHOD1, SATB1, EGFL6, CCT5, IFT57, TMEM255A, FAS, GNG11, PCP4, ADGRG1, PLCB4, SERPINA3, GRB14, UCHL1, IFI35, TMEM135, PID1, GPX2, NDUFS6, HMMR, EMILIN1, SPRR1A, ICAM2, CRISP3, ERO1A, UGT1A1, AOC1, AGR2, ROBO1, ACSL4, KHDRBS3, C3, IFI27, FOCAD, CYP4F11, WASF3, MCUB, SLBP, SLC19A2, BCL2A1, BMP5, LDHA, AIM2, ABCA3, ALOX15B, CIRBP, SFTPA1, ACTL6A, STOML2, SOSTDC1, HHLA2, NAT1, TTC28, H2BC9, NR0B1, SAC3D1, MTARC2, TAP1, H3-3A, GRAMD2B, FCER1A, S100A9, SGCE, LZTFL1, LAMB2, WDR12, TNFRSF17, DIPK1A, PCSK5, RPS6KA2, EML1, AGTR2, DLC1, IRS1, MAGEA12, TRIP6, CALCRL, OSR2, FERMT2, AMACR, STT3A, SLCO1B3, NIBAN1, HEY1, DONSON, SULF1, ARAP3, ITPRID2, MGP, SH3BP5, TCFL5, ITGA2, CLIC2, THBS2, DCN, ARNT2, EZH2, ITPKB, CX3CL1, SACM1L, TSPAN8, NAA15, MREG, SPINT1, MELK, MEST, ABCC3, CD36, COL15A1, PROCR, BTG2, ESM1, LY6D, MAP3K8, CXCL1, MRPL17, NETO2, IL11RA, CITED2, NT5E, CRIM1, HMGB3, INSM1, NUAK1, P4HA1, HLA-E, GINS1, TUBA4A, ALOX5AP, INAVA, ASPM, ISG15, ASCL1, MYC, IGF2, IGLL5, CENPU, CEP15, S100A14, ZFPM2, HOXB2, ZNF395, LTF, FZD6, ZNF217, JPT1, THSD7A, MARCO, PLA2G7, ANGPT2, FZD1, LGR4, SFTPC, SNX7, EMC2, LRRC17, HSPB1, ADORA2B, NUPR1, IL7R, UNC13B, RIT1, ALDH2, KYNU, PON2, PAXIP1, EPHX1, NXF3, KDELR2, HILPDA, CXCL11, LRRN3, DMXL1, CDO1, NCAPG2, CX3CR1, SFTPD, SERPINB3, TWIST1, SMS, PCMTD2, LAGE3, TRHDE, FMO5, CCL14, MFHAS1, DSE, CLEC3B, CEP76, MXRA5, SESN1, GSTM2, FGL2, CD79A, SPINK5, STXBP1, CAND1, TNNC1, CXCL12, HOPX, PDGFC, ASF1A, MAOB, CAVIN2, FAIM, NDP, SLC12A7, H1-2, SERPINI1, RNF128, MAGED4, TXNRD1, HMGCR, POSTN, SPAG4, LIPA, MTHFD2, RETN, KRT23, PNMA1, TM4SF1, CYRIA, CD151, LONRF1, CCDC6, PMEPA1, FZD4, MYLK, MCM6, CAPG, FKBP1B, CR2, PALLD, OAS1, RALGAPA1, CAV1, EXOC5, FMO3, ZBTB10, SYNC, PLPP2, HNRNPH2, HOXC6, NCF1, TMPRSS11E, TMEM267, CCL8, SLC6A8, CBFA2T3, COL4A2, TUBG1, PPARGC1A, NME5, BCHE, TRIM22, QPCT, TOP2A, NPR3, TCF4, APOL3, RCAN2, FASTKD3, DPYSL3, CHEK1, CXCL8, MRPL42, EDN1, LGALS3BP, KCNJ15, MTX2, KANK3, CHL1, SSR4, TNFSF10, NKX2-1, RRAS, COL21A1, ZBTB38, CCND1, MICAL1, PXDN, B3GALNT1, C6, ALDH1A3, KCNS3, CDC20, PLA1A, DAP, ATAD2, FAM3C, FCN3, GGH, FBN1, CILP, CFB, RTN1, LMO2, DPY19L1, CST3, FKBP3, TXN, OAS3, UCP2, IL18R1, SLC15A2, ZEB2, RGS16, TRPV2, DPYD, MALL, INPP1, KAT2B, EOGT, HOXB7, COL3A1, RFTN1, ITGA8, RPRD1A, GMNN, AGBL2, C1GALT1, RASL12, WNT5A, SLC31A2, S100A4, CXCR4, CD27, CBR3, TSPAN4, ANGPT1, HPGD, SLC18A2, GBP1, FYN, CHRDL1, ADI1, BIRC3, PDCD5, PLSCR4, CLEC7A, MAGEA1, CEACAM6, ACKR1, LAMC3, DLGAP5, CRISPLD2, NFAT5, SERPINF1, ACVR1, CKS2, GNL3, ITPKC, FRZB, SLC39A14, CH25H, DNAJB1, APOBEC3B, TMEM45A, ATF1, SCG5, INSIG2, CTSD, CYP4F3, KDR, ZC2HC1A, GULP1, LY86, CHPT1, TREM1, S100A8, TOB1, MLLT11, CA2, CEACAM5, SPOCK1, CRYZ, ELF3, KIF15, PPBP, ERAP2, MMD, PPDPF, DNAAF2, LYZ, CCRL2, S100A2, SLC15A3, JUNB, GPR65, PDZRN3, KRT6A, TBC1D2, DLK1, FA2H, SRD5A1, PLA2G4C, TMPRSS3, STK39, PGD, CCNE1, BHLHE41, NPY1R, FZD10, MMP11, SERPINE2, FSTL1, PLAC8, EIF1AY, MLF1, PFN2, CCNA2, MUC16, IL20RA, IL33R, MID1IP1, ABCA8, MUC13, ACYP1, C5, ABCB1, CBS, FOXF1, MT1H, LYSET, NR2F1, LTBP2, PLLP, EGLN3, ADAMTS9, MAFB, EIF5A, PPM1D, NPTX2, KCTD12, CD163, AOC3, DHCR24, LY6E, STC1, RAD51AP1, PALMD, AKR1C3, GAGE12B, BIRC5, VCAM1, CKLF, HTR2B, H4C8, AZGP1, SLC20A1, AGO3, CXCL6, FRY, BAZ1A, CEBPD, KHDC4, FLVCR2, CDCP1, CYTIP, LAD1, CTSV, ZFP36, HPCAL1, GABRE, TNFRSF21, ZWINT, SERPINH1, GMFG, SLC39A7, MMP2, SOD3, VIPR1, ALDH1A1, ISYNA1, KATNBL1, CD55, DKK3, BAG2, LMO7, C1R, APOE, DUSP1, HAT1, PLEKHS1, IFNGR1, GCHFR, TGFB1I1, CCL4, SNX24, SAXO6, AMMECR1, CXCL3, SECISBP2L, ST6GALNAC2, ALCAM, CCND3, NTS, EPS8, POMZP3, PAIP1, COL6A2, FCGR3A, MRPL3, GALNT7, PLTP, PFDN2, NID1, GALE, COL10A1, CLDN8, CYP27A1, TEK, SMC2, GSTT1, FAH, UPK3B, NMD3, KLRC1, TIMP3, KLF5, TAGLN, KIF14, EPHX3, PIR, PLBD1, TNFAIP6, PRCC, PIEZO2, TAF1A, B3GNT3, KPNA2, MAL, CRYM, CCNL1, TUBB3, CCDC102B, LAMB3, TJP2, CELF2, MTUS1, SLPI, CCL19, KRT5, FGR, SNRPE, DPP4, MEIS2, CPE, C8orf44-SGK3, CETN3, TPD52L1, GFOD1, NUCB2, GUCY1A1, NLRP2, CDH3, CTAG1A, VWA1, TFRC, ANKRD36B, TARP, EFHD1, NEFH, CES1, RBP4, CDH5, KLRF1, PLN, DCPH1, COPG1, IGF1, FOXM1, GRK5, TXNIP, TESC, FNDC3B, PRR15L, SGK1, HSPH1, ORM1, VLDLR, MCM7, OSBPL3, NAV2, PMP22, KRT6B, SMPDL3B, UQCRH, CRABP2, TLR2, RSAD2, HSD17B6, ARHGAP8, GPX3, CITED1, NR4A1, SHMT2, AACS, MPHOSPH8, SEPTIN10, RFC4, HBA1, ADD3, TALDO1, DPYSL2, SEZ6L2, C1D, GALNT12, OLFML3, PPAT, TMEM14A, LY75, COL16A1, IGFBP1, AGER, CENPE, NBL1, PFKP, FYCO1, DNAJB4, ACAD8, CEBPG, SEMA5A, MCTS1, BMERB1, PLPPR1, FANCI, GMDS, USP18, CGA, ANO1, RHOB, CA12, EVI2B, GOLM1, TPK1, NEK2, NCALD, SPINT2, FGF9, ECHDC3, ACTG2, SELENOP, IL13RA2, SPRR2B, EPHA2, TPX2, DNAJC12, CYCS, PTPRZ1, COL4A1, TNFRSF12A, UNG, GREM1, H1-0, CHIA, CPS1, ITGA3, FABP5, RPS11, PRSS2, CAVIN1, FAM13B, MAPK13, P2RY13, CYP26B1, HSPA1A, FOLR1, MICOS10-NBL1, NAP1L3, ZIC1, GDF10, TMEM140, MMRN1, ZNF423, PLEKHA5, PDZK1IP1, ITIH5, AGPS, GSPT2, GPNMB, MTFR1, PLVAP, SMAD1, CDC7, RIN2, ADA2, EFEMP1, VCPKMT, ZBTB16, G0S2, EGR3, SNAI2, SPTSSA, DERA, ENPP2, GHR, AGTR1, TNFSF13, RGS13, AKR1C2, GADD45A, SLC12A8, HBEGF, CD83, GSK3B, TFPI, GNLY, PRKAR2B, CDKN1C, CIT, ECT2, EMP3, HHEX, GREM2, SLC39A4, KRT14, CPB2, CCN1, SOX4, GLUL, ITGB6, MT1F, GGT1, PCDHA1, ADAMTS8, FCGR2B, MS4A6A, KRT81, FLNA, AK1, NOL12, SULT1A2, SERPINB6, KDM5D, KIT, MSLN, ARHGAP29, FCGBP, CFH, NBEA, LAMB1, CSAG2, TFF1, MSN, SCGB2A1, INHBB, ASPA, SERPINB5, IGFBP3, PROS1, ENTREP1, ANXA10, ANXA1, SEMA6A, GMCL1, MCAM, NR4A2, MAGEA6, BGN, ACKR3, HK2, JMJD1C, MRGBP, FERMT1, CXCL13, IDO1, RRAD, NAMPT, OSBPL1A, REV3L, MB, FUCA1, LY96, C1orf116, POLE2, ALDH3A1, SLCO2A1, HIKESHI, ELP5, NID2, PCDH12, TSPY1, ANP32E, CEMIP, CDH11, ELMO3, FCGR1A, FKBP11, LGSN, CCNB1, ADGRG6, NME1, KDELR3, HOMER1, SLIT2, C4BPA, CALU, ZNF106, DOCK4, MAGEA4, PIK3R1, CPA3, JUND, WFDC2, MAGEA9, TACC1, SPRY2, CYBRD1, FAM13A, SERINC1, C1QB, DNAJC15, DEPP1, SOCS2, CLU, ARMC1, ADH1B, GPC4, TDRD12, SFTPB, GIMAP4, FANCL, BMAL2, PIP, CALML5, FOS, DPT, PRC1, GSDME, COX20, SCGB1A1, RAMP3, EMCN, MANSC1, RAB21, IRAK1, ETS2, TFEC, SCRN1, NFE2L3, TMEM14B, ADAMDEC1, EMP1, TSPYL5, CLDN18, PRSS8, GLYR1, HSD17B11, COL11A1, KLK11, TUSC3, AKR1C1, C7, KRT18, GEM, PRKCZ, SYNE1, HYAL1, CA9, PLAGL1, DNAJA2, OLFM4, HP, VCAN, BAG3, EFHC1, TMEM158, BARD1, DNALI1, MT2A, SYNPO, PAQR3, TJP1, SCEL, FHL5, ARMCX1, MS4A4A, AGL, SDC2, IL37, SNX10, KLF11, ICAM1, GMPS, PODXL2, LRRC31, TVP23B, G6PD, TASOR2, GPR137B, FILIP1L, ITGAM, MAOA, GNAI1, FOXA1, HOXC10, SLK, EML4, AASS, DAB2, WIF1, PTP4A1, UCHL3, LIMCH1, SLC16A7, TNS1, EMP2, UBA2, HOXA5, PPP1R3C, ADGRF5, TSPAN12, LPCAT1, CRTAC1, IRAK3, TPPP3, HSD17B4, PTGS2, DPEP2, PDP1, RPL39L, IQCJ-SCHIP1, PLEKHB1, GPM6A, BDKRB2, NRN1, COL5A1, C1S, MYLIP, GATM, LDB2, PLA2G4A, PTER, EGR2, CD52, C1QA, CLDN3, CBX1, TRPS1, ASPN, NEK4, FBP1, ABCG1, HLTF, LAPTM5, CCNG2, WWC3, CD24, PRSS21, PTK6, CD14, DEFB4A, AQP5, NDUFS1, UPP1, ESRP1, CXCL14, PAEP, CXCL2, BTNL8, FOSB, RCBTB2, IGFBP6, FGF13, C5AR1, PERP, PCF11, TKT, JCHAIN, CAMK2N1, CRY1, MRTFB, H2AJ, COL5A2, FHL2, NQO1, QPRT, ACKR4, CLIC5, PNPLA6, HPN, EEF1A2, NTRK2, CD38, PLEKHA1, CDH13, RARRES1, LHFPL6, PPM1H, IFI30, PHACTR1, MT1HL1, CTSC, SETBP1, C1orf115, NET1, LRIG1, GZMA, HIVEP1, CTSK, SLC7A7, NT5DC2, KDELR1, TRMT13, EPB41L3, LXN, AHNAK, RAPGEF5, CRLF1, CSF3R, ZNF322, MTERF3, VNN1, PDGFRL, YAP1, MSH2, GSAP, CLDN10, IL33, PTN, MME, EHF, OSMR, PLOD2, TUBB2B, PNMA8A, HLF, NARF, SERPINB1, TOM1L1, CORO1A, FCGR2A, PPP1R9A, AIDA, PDLIM1, EGR1, LPAR6, GPM6B, PUS7, TSPAN5, TPSB2, TRIM16, NOTCH4, PKD2, PIEZO1, ICAM3, GOLT1B, MED28, PPL, SLC25A13, BEX4, IRS2, GPD1L, EPB41L2, FEN1, ACADL, MYBL1, TAC1, KCNK1, EFNA4, KIF18B, DSG2, CYP2B6, GCLC, CLDN4, CCR7, PSMC6, MX1, DSP, NDN, TIMM13, MOAP1, GCLM, ZFP36L2, CFI, ABCA4, ARHGEF6, KIF4A, KRT19, MX2, SPRY1, IGH, LOX, PTPRG, MMP1, NME4, METTL1, PAICS, NDC80, TGFBI, PXDC1, MRPL19, RGS17, SEC23A, CASK, PAFAH1B3, CLEC2B, IGK, COCH, GFPT1, FABP6, SHTN1, ADIRF, BUB1B, FBLN5, DNAJB14, EIF2S3, ITGA6, H2AC6, DDX17, AADAC, LEPR, SOX9, RPS4Y1, RAB11FIP1, ELOVL6, PLAAT4, CSRP1, MARCKSL1, SNRPF, BNIP3, RNF38, SASH1, LTBP4, GATA6, HSPE1-MOB4, CAV2, JAM3, S1PR1, FSCN1, PLAT, SYNGR3, SLC2A10, TAF1D, LYPLA1, PLCXD1, PTPRB, MLPH, TGFBR2, FAM171A1, PPP1R15A, NUP155, HAL, LMNB1, RANBP6, TENT5A, MYL9, LRIF1, BTBD3, EIF4EBP1, FHL1, MPZL2, DCLK1, AMOTL2, IRF1, GPX7, SLC2A3, MRPL12, NXN, DKK1, KCNJ2, TNIK, SDC1, NFIB, RGS5, WFDC1, IRF7, PTS, OIP5, DHRS11, PRPF3, ASNS, H2BC21, CHN1, ZSCAN31, NEK7, DNMT1, P4HB, KCTD3, MAGOH, LGALS7, ARGLU1, CRYAB, RAP1GAP2, ANKS1A, AQP1, PLAAT3, MEX3C, SOX11, OPN3, UBE2C, ZBBX, ILF2, TRAK2, PEG3, ANKRD27, GDF15, SRPX, PRSS23, TPBG, ABLIM3, SEC61G, DIRAS3, ARHGEF3, SYNM, SEMA3G, HSPA13, DACH1, DCK, SERPING1, PLA2G1B, PDLIM2, DOCK2, HLA-DRA, FAM47E, MMP28, TUBB6, AKAP12, CLDN7, NCF4, PSPH, TMEM185B, MYH11, CSF2RB, MRPL15, TCF21, TDO2, TNS3, MUC5B, NLGN4X, SELE, KRT15, PLA2G2A, AKR1B1, ACSL5, SYNE3, LSM2, LTB, HLA-DRB4, HPS5, MGLL, SIX1, PDK4, MMP9, LYPD1, F2R, MUC4, PTX3, OGN, SLC67A1, CCDC68, PCYOX1, NEDD9, MOXD1, KLF2, TNC, SCN1A, SPARC, CCL18, COXFA4L2, APOC1, MICU2, FXYD1, SPAG16, SEL1L3, KANK1, TK1, PDE8B, HABP2, CCT3, CDA, DUSP5, GSTA1, HYOU1, CCDC69, DDAH1, CAPN3, FABP4, FOXO3, ZNHIT6, HLA-DMA, EDNRA, ENC1, C3orf52, GALNT10, PYCARD, CDKN3, APOD, JAM2, KLK6, CBX3, ARHGAP6, MYBPC1, CKMT1A, SLC27A2, CIB1, GPR37, LGALS1, NKG7, TST, SMPDL3A, FHOD3, SLC25A32, CDH19, ITGB2, CXCL5, NPL, IL17RB, AMIGO2, FGL1, RHOBTB1, LAP3, SFRP4, NQO2, PRELP, ARG2, HLA-DQB1, PLXDC2, TMEM165, MRS2, NECTIN3, TOX3, AKR1B10, AEBP1, E2F8, NNT, TACC3, LTBP3, SAR1B, MAGEA2, RAB15, RNASE6, HAS2, GSR, PRRG1, MATN3, NCF2, CYP1B1, VASH1, PHLDA2, ZBED2, TFPI2, MFAP4, SINHCAF, HACD2, XPOT, LSM7, PRDX4, HEG1, CD3D, CDKN1A, SELENBP1, TPTE, MMP7, ASS1, RORA, TRAF5, ASRGL1, MAGED1, PBX1, NRGN, ENO1, EREG, HJURP, RAI14, PSAT1, FGFR3, SPOCK2, IL32, CLIC3, ANPEP, TM4SF4, STEAP1, SERPIND1, MAD2L1, MOCOS, PDE2A, TMED2, SMYD3, LDOC1, BAMBI, PLXND1, CTSL, CPVL, COBL, F5, BHLHE40, REG1A, MT1E, CSTA, ASAP2, RYR1, F3, NME1-NME2, SGPP1, RPL26L1, NUDT21, CAPZA2, GZMB, KIF20A, PPP1R14D, PPIF, ATP6V0E2, TMEM176B, ITK, ZNF302, COX7A1, SYCP2, AZIN1, RND1, ABCG2, CKS1B, KIF2C, HYAL2, MZB1, ID4, IRF8, TMEM106B, ACP5, STARD13, TIMP1, NDRG4, TRIP13, PCOLCE, IDI1, CPM, TUBB2A, BTN3A3, KLF4, SIRAL2, VWF, CHSY1, TRPC6, ID3, LOXL1, LIPG, GPC3, CD53, RAPGEF4, GSTA4, MAFF, COL1A1, IMPA2, HSPD1, KLHL7, CALB1, GAREM1, CYP27B1, SFN, SQOR, LRRC15, GOT1, IFI44L, CD59, NELL1, CCNB2, GALNT6, PSENEN, COMP, DDX3Y, SLC34A2, DNASE1L3, SELP, NOTCH2NLA, ZNF281, UPF3B, SMCO4, KCNK3, LOC100533997, ETNK1, CST1, DDX39A, HSPE1, BZW2, HEBP2, SPAG5, CNMD, PTGDS, PLS1, NR2F2, ADM, NMU, PELI1, GIMAP6, CSGALNACT1, SDF2L1, CREB5, CAT, RPAP3, CLEC5A, HPRT1, CRIP1, MAN1A1, CYP51A1, PECAM1, VGLL3, RBP1, MMP13, HMGB2, PON3, RCOR1, DTX4, MT1X, RAI2, TCEAL2, CLDN22, LPGAT1, RPA3, AUTS2, SOX17, RASGRP1, ENPP4, CKB, NOTCH1, PCNA, SORD, IFIT1, NRIP1, CYP4B1, DUSP6, MIF, ZNF146, FZD7, HMGA1, ACTR6, SDC4, XAGE1B, ZSCAN18, GGCT, SULT1C2, LRRC36, ZNF267, RRAGD, TNNT1, AREG, HSP90B1, ITGAV, FXYD3, HPGDS, FCGRT, HLX, PBK, F13A1, KRT7, ISG20, PMAIP1, WDR43, PTTG1, C4A, SOWAHC, ABLIM1, BET1, CXCL9, IRX5, COL6A3, CYBA, CA4, PRRC1, SOAT1, KCTD9, IER3, ARAP2, DEPTOR, RARRES2, UGDH, COLEC12, CHGB, COL1A2, ID2, CLDND1, TIE1, FGG, VEGFD, PTPRM, DNAJC10, RAB5IF, CYTL1, VSIG4, RTCA, PHACTR2, SLC25A36, IGFBP2, TNFSF12-TNFSF13, MFAP2, MACF1, ADGRL4, RAMP2, TMED3, MSMO1, H2BC5, TMEM176A, DIXDC1, GGTLC1, CTSO, CHI3L2, LSM5, GDE1, WLS, RASIP1, RALA, WARS1, UBL3, TMEM243, FAP, MYO1D, CKAP4, HMGA2, DDHD2, FCGR3B, UBE2S, FCN1, OLFML1, APOBEC3A, RRN3, SLC44A4, OLR1, CDC42EP3, SLC7A11, USP9Y, TKTL1, PER3, C1QBP, PIK3CA, PPP2R3C, SLC27A3, NINJ2, HLA-DMB, SPRR1B, C4BPB, OSTM1, PTPRC, LGALS2, LMO3, TSPAN6, CHI3L1, TSC22D3, BZW1, MYO6, OCLN, PTGER4, HLA-DPB1, CHIT1, MEIS1, TCN1, GPRC5A, MCM4, STAT1, ST3GAL5, EVL, LTBP1, PALM2AKAP2, MTCL1, DBF4, ADCY7, PDLIM3, IGSF6, PFKFB3, SPIN1, PSMG1, XK, AHNAK2, CRBN, KCNK5, RERGL, NFIL3, BAALC, TNFAIP3, BST2, CDK4, FLRT3, HMOX1, RGS2, ATIC, SFXN1, BASP1, MXRA7, PCOLCE2, TPD52, CD2AP, ZNF165, CBX7, GABRP, RCN3, REEP1, RAB31, CCN5, ISLR, KCNN4, CYP24A1, SIK1, SLC7A5, CD1A, ALPL, S100A3, ADAM9, NRAS, PCSK1N, CLK4, A2M, APOH, NUP37, GPR171, SH3GLB2, HIGD1B, ZBTB20, RAMP1, NPM3, EVI2A, PEG10, OLFML2B, EPAS1, PMM1, CTSS, PIGA, ENAH, PGK1, INPP4B, CCT6A, TFF3, NOX4, ADGRA3, MT1M, GINS2, KLF6, CFD, PENK, DNAJB9, DUSP4, IER5, LYVE1, DDX60, NHERF1, CPD, MAP4K3, HSPB8, IGFBP4, TIPARP, CETN2, LAPTM4B, CP, NDRG1, NPDC1, SOX18, TMEM100, CCZ1, PTBP2, MAP1B, MCM2, SERPINE1, TM6SF1, HGD, CEBPA, CDC6, CNN3, JUN, GADD45B, BMP2, TDG, TCIM, NEDD4L, GJA1, BPIFA1, THEMIS2, CKAP2, LBH, SERPINA1, CD69, DHRS9, SCNN1B, GPI, CBR1, PCCB, AURKA, ATF3, UAP1, SCML1, NR1D2, ICAM4, F8, CACNA2D2, FBLN1, LRRC32, TFB2M, GPR87, MFAP5, SGMS1, MMRN2, IFI44, HBB, CD302, RBM28, KLHL41, CCL5, PDIA4, IDH1, IL10RA, MMP12, SLC1A1, CADM1, MCTP1, CTSH, SLC35A1, TMEM38B, STEAP3, ID1, MUC5AC, SULT1A1, PCDHGA1, H2BC12, CATSPERB, DNAJB6, NCAPG, PYGL, SNRPG, F2RL1, CD9, SEMA3A, SLAMF8, MS4A1, SST, FNBP1L, EDNRB, THBS1, MRC1, RAB38, CENPA, FBLN2, ABHD11, PGC, CHST15, TNS2, ADAMTSL3, SLC26A2, CLDN5, KIF11, MDK, BAX, JCAD, TMSB15A, CXADR, RPP40, TBX2, SPRY4, RGS1, SLC6A14, BBX, ALDOA, RGCC, HCAR3, SAMSN1, LIFR, SMAD7, CXCL10, HELLS, MSMB, MAGEA3, TPSAB1, LSR, ATP1B1, HLA-DQA1, ZNF331, BLNK, ANOS1, CYB5A, ELAPOR1, HSPA2, ZDHHC11, SAA1, ACOT13, NR3C2, KL, H2BC12L, MRPS17, DENR, MPDZ, SLC35G2, PPP1R14B, CCT2, LAMP2, PODXL, SLCO4A1, WFS1, ECM1, TMEM204, PGGHG, TPM4, ERGIC2, FMO2, TSC22D1, GAPDH, LCN2, TBL1XR1, HCK, MNDA, OLFML2A, ECM2, RNASE4, DRAM1, GABBR1, OAT, C2, AQP3, CNN1, ISOC1, ITGBL1, SPARCL1, TRIB1, DTL, SERPINB4, TMC5, EXOSC8, SRP54, COL9A2, PLK2, CEP55, MRPL13, PPARG, SYNE2, TSPAN7, ADRB2, FUT8, GPRASP1, KLF9, LIF, FAT1, CASP1, ADGRD2, LPL, GSTP1, CSF3, IGF2BP2, FCER1G, DPY19L4, TTN, THBD, CCL2, SLC35F2, AHCY, FMR1, ST6GALNAC5, RFC3, GARRE1, COL4A4, BTN3A2, TMBIM4, ACSL1, RRM2, STEAP4, PYCR1, FOSL1, GABARAPL1, PPID, PKIG, GAS6, ADAMTS1, SORL1, ITM2A, SLC39A6, PROM1, CDH1, HBG1, TENM1, SH3YL1, FGFR4, CRABP1, HCLS1, IFI6, MMP10, HMBOX1, RGN, NPC2, CD46, CCL20, CD34, BEAN1, LAMA3, TYMS, ZCCHC24, ODC1, ALDH1A2, DROSHA, XAF1, TSPAN1, BIK, DEFB1, NELFCD, RCN1, LGALS4, INPP5A, PHYH, SLC2A14, EPCAM, PDIA3, DHRS2, TARS1, PRF1, IER2, SLC39A8, NUTF2, ANGPTL4, LOC100652777, CSRP2, SFRP1, UGCG, GCA, TMEM47, SOBP, BANK1, CDKN2A, PRELID3B, HIRA, ATAD2B, CCL3, DCTN1, SYBU, SLC22A3, FBXO3, CST6, HDAC4, NUP107, JUP, S100P, CTSE, CHORDC1, VIM, DDIT4, AURKB, SLC38A1, DAAM1, NACC2, FAM107A, SLIRP, LIMS2, ZNF226, SELL, CDK8, GSTM3, RPS6KA3, PLAU, SPANXA1, SLC30A1, H2AC18, ANXA8, PLPP3, VTCN1, CDC50A, TYROBP, CMAS, MET, SLC6A4, PCLAF, AGT, NFKBIA, GCH1, GCNT3, EFNB2, CD37
Column: MI-2026-2437852-s002.xlsx-S2A-Unnamed_1

Paper: PMC13355311
